Paper: PMC13377627
Source: Rummagene, which extracts columns of genes from supplementary tables. Genes are given as human symbols even where the study used another organism, and not in the table's order.

Column: v1.xml-Table_1-Surface_Protein
Genes (5): CD68, CX3CR1, FCGR3B, NT5E, TREM2
